Gene lists read by software from the paper's tables and supplementary files (Rummagene). Names were converted to human gene symbols, whatever the organism studied; row order is not kept.

Genes (19): EPHA7, ABL1, EPHA2, EPHA1, CSK, EGFR, AXL, BMX, CSF1R, BLK, ABL2, DDR2, DDR1, BTK, EPHA5, EPHA4, ALK, EPHA3, EPHA6
Column: IENZ_A_2522810_SM6640.docx-3-Target

Genes (19): FGFR2, EPHB4, FGFR4, FRK, EPHB3, FER, ERBB2, FLT1, FGFR3, EPHB1, EPHA8, FGFR1, FYN, EPHB2, FLT3, FGR, ERBB4, FES, FLT4
Column: IENZ_A_2522810_SM6640.docx-3-Target_1

Genes (19): ITK, LTK, MUSK, INSR, NTRK1, JAK1, JAK2, NTRK2, MET, LYN, KDR, MST1R, LCK, KIT, MERTK, INSRR, IGF1R, HCK, JAK3
Column: IENZ_A_2522810_SM6640.docx-3-Target_2

Genes (19): TNK2, TEK, SYK, SRMS, SRC, TEC, TYRO3, PTK2B, TXK, NTRK3, PTK2, ZAP70, YES1, PDGFRB, PDGFRA, TYK2, RET, ROS1, PTK6
Column: IENZ_A_2522810_SM6640.docx-3-Target_3

Paper: PMC12265104
